Gene lists read by software from the paper's tables and supplementary files (Rummagene). Names were converted to human gene symbols, whatever the organism studied; row order is not kept.

Genes (5): CCL19, FMOD, LIPG, PPP1R3A, RELN
Column: 41598_2025_13530_MOESM1_ESM.docx-1-MSEL_N_986

Paper: PMC12332070
